Paper: PMC9257065
Gene lists read by software from the paper's tables and supplementary files (Rummagene). Names were converted to human gene symbols, whatever the organism studied; row order is not kept.

Column: Table1.DOCX-2-Gene
Caption: Click here for additional data file
Genes (15): FANCL DDB1 RFC3 EXO1 REV1 RAD23B ERCC1 NBN XRCC6 HFM1 PCNA XRCC5 REV3L NEIL1 NEIL3
